Gene lists read by software from the paper's tables and supplementary files (Rummagene). Names were converted to human gene symbols, whatever the organism studied; row order is not kept.

Genes (8): LIN28A, CRIPTO, NANOG, KLF4, DPPA3, STAT3, CD9, DNMT3B
Column: 8582526.f1.docx-1-Gene
Caption: In the supplements, 4 Figures including detailed bar plots of Fluidigm real-time PCRs with germ-, and pluripotency-related gene expression profiling of hFibs, hESCs, haGSCs are shown, followed by more heat maps, PCAs displaying various aspects of microarray analysis and real-time PCRs validating the microarray experiments.Furthermore Suppl. Tables with patient's data, experimental design and the most up-regulated genes in the different comparisons between hFibs, hESC and haGSCs according to the Fluidigm real-time PCRs are provided. Furthermore tables with functional annotations are shown.In the Suppl. Methods section more details about data normalization for the microarray analysis and GenEX analysis for Fluidigm real-time PCR data are provided

Genes (9): DPPA3, MYC, KLF4, DNMT3B, NANOG, SOX2, CD9, LIN28A, CRIPTO
Column: 8582526.f1.docx-2-Gene

Genes (8): ADGRA3, DNMT3B, DPPA3, CRIPTO, LIN28A, SOX2, CD9, NANOG
Column: 8582526.f1.docx-3-Gene

Genes (8): CDH1, DNMT3B, UTF1, MYC, ADGRA3, CRIPTO, SOX2, NANOG
Column: 8582526.f1.docx-4-Gene

Paper: PMC4655073
